Paper: PMC11099049
Source: Rummagene, which extracts columns of genes from supplementary tables. Genes are given as human symbols even where the study used another organism, and not in the table's order.

Column: 41598_2024_61663_MOESM3_ESM.xlsx-INF_AGPAT2mut-Comparison_infected_AGPAT2mut_vs_infected_WT
Genes (376): ABLIM3 ABTB3 ADAM19 ADAMTS14 ADCY1 ADGRG5 AIM2 AKR1C3 ALDH1B1 ANKRD22 ANXA6 AOAH APOBEC3A APOL1 APOL3 APOL4 APOL6 AQP3 ARL4C ASB11 ASCL2 ASGR2 ASPHD2 ATP6V0E2 ATP8B2 BATF2 BCL11B BCL2L11 BTG1 BTN3A1 BTN3A3 C1QA C1QB C1QC C1R C1S C21orf91 CADM2 CAMK4 CARMIL2 CARMIL3 CAVIN1 CCDC170 CCL19 CCL5 CCL8 CCR2 CCR6 CD14 CD2 CD200R1 CD244 CD247 CD38 CD3D CD3E CD3G CD40LG CD5 CD69 CD7 CD74 CD8A CD8B CD96 CEP70 CFH CHI3L1 CIITA CISH CLC CLEC12A CLEC7A CLIC5 CLMN COL1A1 COL4A1 CRISPLD2 CSF2RA CTAGE6 CTAGE8 CTLA4 CTSW CX3CR1 CXCL13 CXCL8 CXCL9 CXCR3 DEFB107B DENND3 DIPK1A DLG3 DMTN DNASE1L3 DSP DUSP4 EBI3 EGR1 ELAPOR1 EOMES EPOP EPSTI1 ERBB3 ERBB4 ESRRB ETS1 ETV7 F5 FABP6 FAM124A FAM135A FAM153A FAM167A FAM20A FANK1 FASLG FBLN7 FCGR2A FCGR2B FCGR2C FCGR3A FCN1 FGFBP2 FHL2 FKBP5 FLG FMO1 FNDC5 FOS FOXP3 FRAT1 FZD2 G0S2 GATA3 GBP1 GBP2 GBP4 GBP5 GCH1 GDF3 GGT5 GIMAP4 GIMAP6 GIMAP7 GIMAP8 GLDN GLT1D1 GNG12 GNLY GP1BA GPBAR1 GPR132 GPR174 GPR176 GRAP2 GSTM2 GSTO2 GZMA GZMB GZMH GZMM H2BC15 H3C6 HACD1 HAPLN3 HFM1 HIVEP2 HLA-DMB HLA-DOA HLA-F HMHB1 HOXB2 HRH4 HSD11B1 HSPA6 HTR2A HTR7 ICAM1 ICOS IDO1 IFI27 IFI35 IFNGR2 IGFBP4 IKZF3 IL12RB2 IL15 IL15RA IL18R1 IL18RAP IL1B IL27 IL2RA IL2RB IL32 IL4I1 INHBA INPP4B INTS6L IRF4 IRF7 ISG20 ISM1 ITGB7 ITM2A JAK3 JAKMIP1 KANK3 KCNA3 KIT KLHDC7B KLHL32 KLRB1 KLRC1 LAD1 LAG3 LAP3 LAX1 LCK LGALS3BP LGR4 LILRB1 LOXL1 LRATD2 LYVE1 LYZ MAML3 MAP3K7CL MAP4K1 MARCKSL1 MELTF MFSD6L MICA MUCL1 MX1 MYO1G MZB1 NCALD NCF1 NCOR2 NDP NHS NID1 NKG7 NLRC3 NLRC5 NLRP1 NOD2 NPAS2 NPY1R NR3C2 NRSN2 NSMCE1 NUDT2 OR2I1 OSBP2 P2RY10 P2RY6 P2RY8 PDCD1LG2 PDE4B PHF21A PID1 PIPOX PLAAT4 PLEKHG3 PLEKHN1 PLXNA2 PMEPA1 PPP1R16B PRF1 PRKCQ PRSS23 PRUNE2 PSME2 PSTPIP2 PTAFR PTGS2 PTPRF PYGO1 QPCT RAB6B RASGRF1 RASGRF2 RETN RGS3 RHOH RNF157 RNF175 RNF213 RORC RPS9 S1PR5 SALL4 SAMD3 SBNO2 SCARF1 SCART1 SCG3 SCML4 SCN10A SCUBE3 SDR42E2 SECTM1 SEMA4A SEMA4D SERPINA1 SERPING1 SETBP1 SGCD SH2D2A SH3PXD2B SIGLEC10 SIPA1L1 SIRPG SLA2 SLAMF1 SLC11A1 SLC15A1 SLC22A4 SLC2A8 SLC38A5 SLCO5A1 SLFN12L SLIT3 SORCS2 SPINK1 SPOCK2 ST8SIA1 STAT1 STX2 TAPBPL TAPT1 TAS1R3 TENT5C TESPA1 THEM5 THEMIS TIGIT TLR2 TLR8 TMEM229B TMIGD2 TMPRSS3 TMPRSS5 TNFAIP6 TNFRSF18 TNFRSF25 TNFRSF4 TNFSF10 TNS4 TPSAB1 TRANK1 TRAT1 TRIB2 TRPM8 TSHZ2 TTC22 TYMP UBASH3A UNC13A VAMP5 WDR54 WDR72 WDR86 WFIKKN2 WNT10A WNT5A WWC3 XCL1 XCL2 ZAP70 ZBP1 ZFAT ZNF831 ZSWIM4

Column: 41598_2024_61663_MOESM3_ESM.xlsx-INF_BSCL2mut-Comparison_infected_BSCL2mut_vs_infected_WT
Genes (308): ABCG1 ABLIM3 ACER2 ACOD1 ADAM19 ADAMTS14 ADAMTSL4 ADCY1 ALDH2 ANKRD22 AP1M2 APOL3 AQP3 ARHGEF37 ASB3 ASTN2 ATP7B B3GNT8 BCL11B BEX2 C1QTNF1 C1S CACFD1 CARMIL3 CBX6 CCDC170 CCL13 CCL20 CCL28 CCL5 CCL8 CCR6 CD2 CD200 CD200R1 CD247 CD28 CD3D CD3E CD3G CD40LG CD44 CD69 CD7 CD74 CD8A CD8B CD96 CEBPE CEP70 CHST3 CIITA CIMAP1B CISH CLC CLEC4E CLEC6A CLEC7A CLGN CLIC2 CLIC5 CPAP CRISPLD2 CSF2RA CSF2RB CST7 CTAGE6 CTLA4 CTSW CXCL8 CXCR3 DDIT4L DEFB107B DENND3 DHCR7 DRD2 EBI3 EGR1 ENPP2 EOMES EPHB1 ERBB4 ETS1 FADS2 FAM124A FASLG FBLN7 FCRL1 FCRL2 FGFBP2 FKBP5 FNDC5 FOS FOXP3 FPR1 FUT7 GATA3 GBP1 GBP2 GBP4 GBP5 GCH1 GDF15 GIMAP4 GIMAP6 GIMAP7 GIMAP8 GNAI1 GNLY GP1BA GPBAR1 GPC1 GPR176 GPR68 GPR84 GPRC5C GRAP2 GZMA GZMB GZMH GZMK GZMM H2BC12 H2BC15 H3C10 HAPLN3 HBD HCAR2 HIP1 HLA-DMB HLA-DOA HLA-DRA HLA-DRB1 HLA-F HSD11B1 ICAM1 ICOS ID3 IDO1 IFNG IFNGR2 IGF2BP3 IKZF3 IL12RB2 IL15 IL15RA IL17D IL17F IL18RAP IL2RA IL2RB IL32 IL3RA IL7R INHBA IRF4 ITGA1 ITGAD JAK3 KCNH3 KCNK15 KDR KIF5C KLF2 KLHL14 KLK4 KLRB1 LAX1 LCK LGR4 LRATD2 LRP5 LZTS1 MAG MAP4K1 MARCKSL1 MB21D2 MELTF MICA MMP14 MOCOS MRC1 MT1A MT1G MT1H MT1M MT1X MVD MYOD1 MYPN MZB1 NANOS3 NCF1 NCOR2 NFATC2 NFE2L3 NFKBIA NFKBIZ NKG7 NLRC3 NLRP1 NPAS2 NPTX1 OR6N1 OSBP2 OSM P2RY10 P2RY6 PAX5 PDCD1LG2 PDE11A PDE4B PEBP4 PIPOX PKD1L3 PLA2G4C PLAAT4 PLAC1 PLEKHG3 PLXNA2 PMEPA1 POU2AF1 PPP1R17 PRF1 PRKCQ PRPF40B PRSS23 PRUNE2 PSME2 PSTPIP2 PTAFR PTGIR PTGS2 PTPRF PTPRU PYGO1 QPCT RBP1 RELB RETN RNF157 S100P S1PR1 SAMD3 SAMSN1 SCARF1 SCML4 SCN10A SEMA4D SERINC2 SERPINA1 SERPINB7 SERPING1 SGPP2 SH2D1B SH2D2A SH3BP1 SHISAL1 SIDT2 SIGLEC10 SIRPB2 SIRPG SLA2 SLC15A1 SLC16A13 SLC22A4 SLC25A23 SLC29A2 SLC30A4 SLFN12L SLIT3 SMAD7 SORCS2 SPOCK2 STAP2 STAT1 STON2 TACSTD2 TDO2 TENT5C TESPA1 THEMIS TLR2 TM7SF2 TMEM187 TMEM229B TMIGD2 TNFAIP6 TNFRSF4 TNFSF10 TNNT1 TRAF3IP3 TRAT1 TRIB2 TRIM17 TYMP UACA UBASH3A UTS2 VAMP5 VCAM1 WFS1 ZAP70 ZBP1 ZC3H12A ZDHHC23 ZNF683 ZNF831

Column: 41598_2024_61663_MOESM3_ESM.xlsx-common_gene_T1T2-Comparison_infected_AGPAT2mut_vs_infected_WT_AND_infected_BSCL2mut_vs_infected_WT_genes_differentially_expressed_in_common
Genes (169): ABLIM3 ADAM19 ADAMTS14 ADCY1 ANKRD22 APOL3 AQP3 BCL11B C1S CARMIL3 CCDC170 CCL5 CCL8 CCR6 CD2 CD200R1 CD247 CD3D CD3E CD3G CD40LG CD69 CD7 CD74 CD8A CD8B CD96 CEP70 CIITA CISH CLC CLEC7A CLIC5 CRISPLD2 CSF2RA CTAGE6 CTLA4 CTSW CXCL8 CXCR3 DEFB107B DENND3 EBI3 EGR1 EOMES ERBB4 ETS1 FAM124A FASLG FBLN7 FGFBP2 FKBP5 FNDC5 FOS FOXP3 GATA3 GBP1 GBP2 GBP4 GBP5 GCH1 GIMAP4 GIMAP6 GIMAP7 GIMAP8 GNLY GP1BA GPBAR1 GPR176 GRAP2 GZMA GZMB GZMH GZMM H2BC15 HAPLN3 HLA-DMB HLA-DOA HLA-F HSD11B1 ICAM1 ICOS IDO1 IFNGR2 IKZF3 IL12RB2 IL15 IL15RA IL18RAP IL2RA IL2RB IL32 INHBA IRF4 JAK3 KLRB1 LAX1 LCK LGR4 LRATD2 MAP4K1 MARCKSL1 MELTF MICA MZB1 NCF1 NCOR2 NKG7 NLRC3 NLRP1 NPAS2 OSBP2 P2RY10 P2RY6 PDCD1LG2 PDE4B PIPOX PLAAT4 PLEKHG3 PLXNA2 PMEPA1 PRF1 PRKCQ PRSS23 PRUNE2 PSME2 PSTPIP2 PTAFR PTGS2 PTPRF PYGO1 QPCT RETN RNF157 SAMD3 SCARF1 SCML4 SCN10A SEMA4D SERPINA1 SERPING1 SH2D2A SIGLEC10 SIRPG SLA2 SLC15A1 SLC22A4 SLFN12L SLIT3 SORCS2 SPOCK2 STAT1 TENT5C TESPA1 THEMIS TLR2 TMEM229B TMIGD2 TNFAIP6 TNFRSF4 TNFSF10 TRAT1 TRIB2 TYMP UBASH3A VAMP5 ZAP70 ZBP1 ZNF831

Column: 41598_2024_61663_MOESM3_ESM.xlsx-AGPAT2mut-Comparison_uninfected_AGPAT2mut_vs_uninfected_WT
Genes (52): ALDH1B1 AOAH APOBEC3A BATF2 BNC2 BTN2A2 CACNA2D3 CEBPD CIMAP1B CLMN CXCL9 DENND3 DRC10 EGR1 ERBB4 F13A1 FADS2 FAM20A FLG FOS FZD2 GAS6 GPR176 GSTO2 HLA-DMB HLA-F HRH2 HTR2A IGFBP4 KANK3 LYVE1 NID1 OR2I1 P2RY6 PRUNE2 RFX4 RPS9 RSPO4 SAXO2 SECTM1 SLC13A4 SLC15A1 SNX21 TAPT1 TFRC TJP3 TREML4 TRPS1 VAMP5 WDR72 ZFAT ZNF331

Column: 41598_2024_61663_MOESM3_ESM.xlsx-BSCL2mut-Comparison_uninfected_BSCL2mut_vs_uninfected_WT
Genes (139): ADAMTS14 AK8 AMD1 ANKDD1A APBB3 APOBEC3A ARHGEF19 ARL4C CCL13 CCR6 CD163L1 CD69 CEBPE CEP70 CFH CIITA CIMAP1B CLEC18A CLEC7A CLGN COL9A3 COLGALT2 CRYM CTLA4 CXCL9 CXCR3 DDIT4L DENND3 DHCR7 DTX1 EBP ENPP2 EOMES EPHB1 ERMN ESRRB EVA1C FADS2 FASLG FASN FCRL1 FOS FOXP3 GAS6 GATA3 GBP5 GDF15 GNAO1 GNLY GPR176 GPRC5C GPX3 GTF2H2C GUCA1B GZMA GZMH H2BC12 H3C10 H4C8 HAPLN3 HECTD2 HLA-DOA HLA-F IGF2BP3 IGFBP4 IKZF3 IL17F IL2RA IL2RB IL32 INSIG1 KANK3 KAZN KCNA3 KDR KLRB1 KLRD1 MAG MICA MRC1 MS4A4E MT1M NID2 NKG7 NLRP1 NOD1 NPAS2 OR2I1 P2RY2 PAIP2B PCED1B PHACTR1 PLAAT4 PLAC1 POU2AF1 PRUNE2 PTAFR PTPRF PTPRU RGPD2 RGS3 RRAS2 RSPO4 RUFY4 S100A4 S100P S1PR5 SCML4 SCUBE3 SEPTIN3 SERPINB7 SH2D1B SH2D2A SLC15A1 SLC16A13 SLC25A23 SLC28A2 SLFN12L SPACA9 SPTLC3 SSBP2 ST8SIA1 STON2 TBC1D3C TFRC TIGIT TM7SF2 TNFSF10 TPSAB1 TPSB2 TXLNB UACA VAMP5 VCAM1 WFS1 ZBP1 ZFP36 ZNF519 ZNF577

Column: 41598_2024_61663_MOESM3_ESM.xlsx-INF_AGPAT2mut_vs_BSLC2mut-Comparison_infected_AGPAT2mut_vs_infected_BSCL2mut
Genes (18): C6orf47 FAM20A GBA1 GSTM2 IL17F OLR1 OR2I1 PRRC2A PTPRU SERPINB7 STX2 TAPT1 TMEM187 TPSAB1 TPSB2 VLDLR WDR72 ZFAT

Column: 41598_2024_61663_MOESM3_ESM.xlsx-AGPAT2mut_vs_BSCL2mut-Comparison_uninfected_AGPAT2mut_vs_uninfected_BSCL2mut
Genes (12): ADAM22 C6orf47 FLG IL17F LYVE1 SERPINB7 TAPT1 TPSAB1 TPSB2 VLDLR WDR72 ZFAT
